Paper: PMC2893048
Source: Rummagene, which extracts columns of genes from supplementary tables. Genes are given as human symbols even where the study used another organism, and not in the table's order.

Column: mv-v16-1076.nxml--Symbol; mv-v16-1076.nxml--Gene_name
Caption: of the same data by NormFinder revealed a single optimal HKG for each condition (**Table 3**)  Stability of the expression levels of various HKGs as revealed by NormFinderACTBLDHAGAPDHUBCPPIATBP1HPRT1RPL5Best gene
Genes (7): ACTB, GAPDH, HPRT1, LDHA, PPIA, RPL5, UBC
